Source: Rummagene, which extracts columns of genes from supplementary tables. Genes are given as human symbols even where the study used another organism, and not in the table's order.

Genes (8): ABCD1, ALLC, DLAT, FLT3LG, HSPG2, HYCC1, MLC1, SLC7A4
Column: JGH3-9-e70165-s002.xlsx-Original_Data-Outcome

Paper: PMC12067403
